Gene lists read by software from the paper's tables and supplementary files (Rummagene). Names were converted to human gene symbols, whatever the organism studied; row order is not kept.

Genes (46): ABL1, AKT1, ALK, APC, ATM, BRAF, CDH1, CDKN2A, CSF1R, CTNNB1, EGFR, ERBB2, ERBB4, FBXW7, FGFR1, FGFR2, FGFR3, FLT3, GNAS, HNF1A, HRAS, IDH1, JAK2, JAK3, KDR, KIT, KRAS, MET, MLH1, MPL, NOTCH1, NPM1, NRAS, PDGFRA, PIK3CA, PTEN, PTPN11, RB1, RET, SMAD4, SMARCB1, SMO, SRC, STK11, TP53, VHL
Column: gm481-S5.xlsx-19_FFPE_Samples_in_Table_1-Gene_Sym
Caption: (that is, ≥4%). To ensure maximum relevance in the final results, only variants with >**5**  Additional file 5: Table S3Confirmed AmpliSeq NGS variants across low, medium, and high QFI FFPE DNA samples  Click here for file

Paper: PMC3978876
